Paper: PMC11031300
Source: Rummagene, which extracts columns of genes from supplementary tables. Genes are given as human symbols even where the study used another organism, and not in the table's order.

Column: v319.xml-Table_1-Gene_Name
Genes (16): ADAMTS1, FBN1, VCAN, LAMC1, STC2, SVEP1, TOP2A, COL12A1, WSB1, CENPF, COL6A3, FAT1, CCL2, IGF2R, PRKDC, LAMA2
